Paper: PMC12217169
Gene lists read by software from the paper's tables and supplementary files (Rummagene). Names were converted to human gene symbols, whatever the organism studied; row order is not kept.

Column: 41467_2025_60487_MOESM8_ESM.xlsx-S6-_Colocalization_Results-Unnamed_18; 41467_2025_60487_MOESM8_ESM.xlsx-S6-_Colocalization_Results-Unnamed_19
Genes (24): ELFN1, BPTF, FURIN, TANK, ARHGAP15, PDE4B, PLCL2, PROX1, FOXP2, NCOA5, RPL10L, NCAM1, KMT2E, MAD1L1, ZDHHC5, SATB1, IP6K1, ESR1, TMEM106B, PPP1R2B, CDH2, LSM4, ANAPC4, C17orf58

Column: 41467_2025_60487_MOESM9_ESM.xlsx-S7_new_coloc-gene-OTG_0_6-Unnamed_11
Genes (276): ZNF184, SAC3D1, SLC17A3, ZNF322, TMEM184A, TMX2, PRC1, CDC42BPG, ARL17B, SNX8, SPDYC, CLP1, GNAT1, ZNF335, IFRD2, C3orf18, CAMKV, PRSS16, IP6K1, SGIP1, WNT3, PRG2, ZMYND10, ARSG, ZKSCAN8, CDCA7L, SLC38A3, KPNA2, MAPT, LRRIQ3, PLEKHM1, BTN3A3, MICALL2, COMP, POLA2, SSBP4, JAK3, METTL15, PGBD1, RAB11FIP4, UBA7, PLCL2, SLC13A3, ARL17A, LRRC37A3, CCDC170, PSMD14, BSN, PLCD3, SPATA32, MED19, ZKSCAN4, RPS6KA4, KIF2A, PLEKHD1, CD40, SLC22A11, ZSWIM1, TMEM115, THSD7A, SYVN1, MST1R, RASSF1, SLC17A4, LSMEM2, CTNND1, PDE4C, AMZ2, WFDC13, ZNF311, CCDC124, VWDE, AMT, WFDC10B, ZSCAN9, SPPL2C, DAG1, SLC17A2, MMP9, TM7SF2, ZSCAN16, C3orf62, KXD1, LEPROT, ARL4A, PPP1R3A, EFTUD2, CCDC68, HYAL2, GMPPB, NUDT1, DNAH11, MYL4, SATB1, RPRML, FMNL1, TCF4, HYAL1, LSM4, RNF123, C17orf58, EXD2, ZCCHC4, CCDC88B, PLTP, RAB3A, RCCD1, ZFP36L1, BPTF, DCAF5, MAD1L1, TUSC2, LRRC37A2, SEMA3B, YPEL4, MAN2A2, MON1A, UNC45A, GPHA2, NKAPL, RBM6, EFNA5, IL12RB1, DIMT1, CAPN1, CRHR1, APEH, HMGN4, TNNC2, NICN1, ZDHHC5, LEPR, USP4, DRD2, H2BC12, ATXN7L1, MST1, RMND1, SYNE1, UBE2L6, ATG2A, SP4, TIMM10, ZNF165, DOCK3, GNAI2, CHST12, ZSCAN12, FAM20A, SNX21, CACNA2D2, ARRDC2, APLNR, FURIN, PSMG3, NF1, NPRL2, DCAKD, IQGAP1, JUND, SLC17A1, ARHGAP27, MEN1, MDFIC, TCTA, ZNF503, UTP6, SGCD, CCDC177, INTS1, CRLF1, PGPEP1, RHBDL3, RHOA, ZSCAN23, IQCE, KANSL1, ANKK1, BTN2A1, CRTC1, LHFPL3, SCIN, BRAT1, ISYNA1, GALNT16, ESR1, NMT1, TRIM27, PI4K2B, PUS7, TMEM59L, OR2B6, ZNF391, PITPNC1, SLC12A5, LRRC37B, SLC39A9, ACBD4, NRXN2, GDF15, PCIF1, LRRC37A, BTN3A1, MAP3K14, INSL3, ACTN1, SLC43A1, NAALADL1, PPP2R5B, NEURL2, TIMD4, CRTC3, WFDC3, GFAP, TMEM106B, FES, ITGB3, HDDC3, FBXL17, ESRRA, CDHR4, GOSR2, RBM5, CYB561D2, SPATA25, SERPING1, HFE, SEMA3F, TTC12, FER, HEMK1, HYAL3, MDGA2, ZKSCAN3, BTN3A2, CTSA, ABT1, ANAPC4, MAP4K2, HEXIM2, MAST3, TRAIP, ZSCAN31, GPX1, IPO11, BTN2A2, LRRC25, SLC22A12, ELL, LRRC55, TRMT112, MPV17L2, ELFN1, SLC35H1, UPF1, SLC43A3, EIF3B, WIPI1, NSF, VPS33B, FKBP8, CDC27, ARHGAP15, RTN4RL2, MAPKAPK3, SLC4A10, CNOT12, NCAM1, RASGRP2, FOXP2, PRDX5, QTMAN, MRPL49, LFNG, SRPK2, TRIM38

Column: 41467_2025_60487_MOESM9_ESM.xlsx-S7_new_coloc-gene-OTG_0_6-Unnamed_12
Genes (277): MAD1L1, LHFPL3, EFTUD2, BPTF, ATXN7L1, LEPR, PSMD14, SLC38A3, SNX21, GOSR2, CHST12, NUDT1, BRAT1, THSD7A, SLC17A2, ZFP36L1, UNC45A, ELFN1, JUND, CCDC68, YPEL4, ZDHHC5, DOCK3, PGPEP1, PPP2R5B, ESR1, CD40, HYAL2, CCDC170, LRRC37A2, PDE4C, ABT1, ZKSCAN8, ZNF311, NPRL2, AMZ2, ARL4A, PLEKHD1, PLTP, ARHGAP15, PGBD1, KXD1, BTN3A1, GMPPB, INSL3, ZSCAN23, SPATA25, RHOA, TTC12, ZSCAN12, ITGB3, ACTN1, GPHA2, SLC17A3, SLC39A9, PCIF1, SLC17A1, PLCD3, INTS1, KIF2A, MAST3, ARL17B, PLCL2, CNOT12, HEMK1, UBE2L6, DNAH11, BTN2A1, LRRC55, GFAP, NAALADL1, NSF, FBXL17, GNAT1, SGIP1, TM7SF2, RASGRP2, CDHR4, FMNL1, APEH, DCAF5, LRRC37A, FKBP8, LSM4, MAPT, TCF4, BTN2A2, ARL17A, MEN1, SATB1, SEMA3B, ZSCAN9, ZNF391, NMT1, FURIN, ZKSCAN4, IQGAP1, SPATA32, METTL15, MRPL49, PPP1R3A, CRTC3, ESRRA, SGCD, HYAL1, RAB3A, MMP9, ZNF165, PUS7, TNNC2, PRDX5, TMEM59L, DRD2, RHBDL3, BTN3A3, RTN4RL2, MYL4, RNF123, EFNA5, H2BC12, SLC12A5, ELL, SRPK2, EIF3B, DIMT1, NICN1, VWDE, TCTA, CTSA, APLNR, WFDC13, MAP3K14, UPF1, CCDC124, CRTC1, ZNF322, TIMM10, GDF15, NF1, ISYNA1, PSMG3, ATG2A, RASSF1, LRRC25, FES, TMX2, IL12RB1, MST1R, PRSS16, NRXN2, ZNF184, TRMT112, AMT, RBM5, WIPI1, C3orf18, IPO11, ZMYND10, HMGN4, TRAIP, SYVN1, CDC27, ZNF503, MAN2A2, ACBD4, ZSCAN16, PRC1, FAM20A, MDGA2, DCAKD, RBM6, TMEM106B, MICALL2, ZSWIM1, DAG1, ZCCHC4, SAC3D1, NEURL2, CCDC177, RPS6KA4, GPX1, SLC43A1, CACNA2D2, RAB11FIP4, KPNA2, CAMKV, GNAI2, CTNND1, TUSC2, ZKSCAN3, WNT3, LSMEM2, RPRML, ANAPC4, PRG2, NAA80, MDFIC, PI4K2B, USP4, NCAM1, CAPN1, JAK3, ARSG, IFRD2, BSN, C17orf58, NKAPL, QTMAN, SYNE1, ZNF335, MED19, TMEM184A, CDC42BPG, CRHR1, EXD2, SLC35H1, LRRC37B, SLC43A3, CLP1, ARHGAP27, CYB561D2, SLC22A11, POLA2, FOXP2, UBA7, LEPROT, BTN3A2, COMP, ANKK1, SPPL2C, ZSCAN31, WFDC3, LFNG, MST1, MON1A, WFDC10B, FER, HDDC3, RCCD1, ARRDC2, CCDC88B, SNX8, IP6K1, SCIN, RMND1, SLC22A12, C3orf62, SLC17A4, SERPING1, PLEKHM1, SLC4A10, UTP6, MPV17L2, HYAL3, CRLF1, MAP4K2, PITPNC1, TMEM115, HEXIM2, IQCE, VPS33B, LRRIQ3, SSBP4, SPDYC, TIMD4, HFE, MAPKAPK3, LRRC37A3, OR2B6, TRIM38, KANSL1, SEMA3F, SLC13A3, GALNT16, SP4, CDCA7L, TRIM27

Column: 41467_2025_60487_MOESM13_ESM.xlsx-S11-_PWAS_Analysis-Unnamed_15
Genes (149): LYRM9, PYGM, TBCD, EML1, MRPL9, CNTN2, DCAF6, CACNA2D2, BTN2A1, CCS, CD40, DPYSL5, FURIN, FAM162B, KHK, ITIH4, PDF, CYSTM1, PSMD5, AKT3, FAM177A1, PDE1A, CAMLG, HSDL2, EPB41L2, CZIB, SUGP1, KIF21B, PDLIM2, SEMA3F, DHRS4L2, DAG1, CGREF1, CNNM2, PTPA, LRRC37A2, BET1L, INHBC, GGA3, CDH6, CAMK2G, STAU1, EIF5B, COX20, FKBPL, ALOX5, KYAT3, LRP8, DNAJA4, DCC, NCAM1, GBA2, DPYSL4, BNIP1, TSFM, NME7, RAB2A, PRKCD, ACAP2, ICA1L, NAXE, XPNPEP3, MANF, GDI2, HIBADH, RETREG2, ATG7, DCXR, UBE3B, TRIM47, NUBPL, LXN, NEK4, OS9, FARP2, ATIC, HYI, FES, EPHA10, PNP, HARS2, LRRC40, EMB, GUF1, RAB27B, CHL1, SNX16, WWOX, PLIN4, GOPC, PDIA4, VPS4A, GSDME, INPP4A, MKRN1, STX1A, GPX1, ATP23, TWF2, CNPY2, MYORG, SIRT3, SIRPA, CORO1C, NCF1, CCDC92, MVK, BTN3A2, HYAL1, DECR1, IVD, KIAA1217, PRKCA, GART, C3orf18, P4HB, DNM1, DCUN1D2, H6PD, TBCA, SLC25A12, IDH3A, DHRS4, SNX32, NOS1, POR, SURF1, CSDC2, STAT6, EXOC6, MST1, SERPING1, SAT2, OAF, GMPPB, TMEM245, HLA-E, DECR2, ERICH3, CDC42BPB, HARS1, CISD2, RAB5C, SLC25A13, PLCG1, UBE2L6, TMEM25, FLOT2, NAV1

Column: 41467_2025_60487_MOESM13_ESM.xlsx-S11-_PWAS_Analysis-Unnamed_20
Genes (45): MYORG, ITIH4, NAV1, EPB41L2, SIRPA, SNX32, ACAP2, TSFM, GMPPB, MST1, KHK, SLC25A12, INPP4A, NCF1, KIF21B, DPYSL4, LRRC40, HLA-E, CISD2, CDC42BPB, KYAT3, EML1, SEMA3F, ATG7, TWF2, FLOT2, NEK4, HYI, TRIM47, CGREF1, CCDC92, FES, NME7, SNX16, PSMD5, VPS4A, FURIN, SAT2, DHRS4, MKRN1, CSDC2, GPX1, GOPC, GSDME, DPYSL5

Column: 41467_2025_60487_MOESM14_ESM.xlsx-S12_FOCUS_SMR_results-Unnamed_1
Genes (88): IVD, PYGM, ITIH4, DPYSL5, CAMK2G, CNTN2, MANF, CSDC2, VPS4A, GGA3, CCDC92, CDC42BPB, PLIN4, OAF, ATP23, CORO1C, DECR1, DNAJA4, ATG7, DCXR, MYORG, MKRN1, CDH6, POR, CACNA2D2, NEK4, KYAT3, PRKCD, CCS, GMPPB, DCUN1D2, ERICH3, INHBC, GDI2, EMB, ICA1L, FKBPL, NME7, PLCG1, EIF5B, SAT2, BET1L, SUGP1, FAM177A1, CGREF1, KHK, HARS1, EPHA10, STAU1, HLA-E, TSFM, TMEM25, CNPY2, SIRT3, PRKCA, TRIM47, NOS1, ATIC, XPNPEP3, STAT6, CISD2, FLOT2, GOPC, ALOX5, HIBADH, RAB5C, TWF2, CAMLG, CNNM2, SNX32, EML1, CYSTM1, SERPING1, NCF1, RETREG2, INPP4A, C3orf18, CD40, LXN, TMEM245, SURF1, DNM1, MST1, GPX1, SLC25A12, PNP, RAB2A, H6PD
